Paper: PMC13753358
Source: Rummagene, which extracts columns of genes from supplementary tables. Genes are given as human symbols even where the study used another organism, and not in the table's order.

Column: mmc1.pdf-0-ACTL6B
Genes (12): CELSR3, C1QL4, ARMC3, CNTNAP4, BHMT, CBLN4, ALK, ATCAY, C10orf90, CNTNAP2, CAMKV, CNTN2

Column: mmc1.pdf-0-COL20A1
Genes (12): FBLL1, DPYSL5, COL2A1, FAT3, DBH, ELAVL2, FSD1, ELAVL4, DCX, DCC, COL26A1, FGL1

Column: mmc1.pdf-0-FSTL5
Genes (12): LCN1, ICAM5, IGFBPL1, H4C1, LAMA1, IGFALS, KRT31, INA, GPC2, H2BC26, GPRIN1, HPDL

Column: mmc1.pdf-0-LINGO2
Genes (12): PPM1E, NCAN, RAB39A, SCG3, RAB3C, RTL1, MAB21L1, NELL1, PZP, OLFM3, RELN, NKAIN1

Column: mmc1.pdf-0-SERPINI2
Genes (12): TFAP2B, ST8SIA2, TH, SEZ6L, SYT5, VGF, XKR7, TNR, SLIT1, ZNF469, TMEFF1, ST8SIA3
